Paper: PMC9546156
Source: Rummagene, which extracts columns of genes from supplementary tables. Genes are given as human symbols even where the study used another organism, and not in the table's order.

Column: NEUP-42-160-s001.xlsx-Foglio1-Unnamed_6
Caption: (clone FE11; Dako; 1:30), MutS homolog 6 (MSH6) (clone EP49; 1:100; Dako; 1:100), and PM**S1**  Table S1 Morphological, immunohistochemical, genetic and chromosomal alterations in the first and second tumor recurrence  Click here for additional data file
Genes (10): RB1 TP53 TERT IDH1 MET SMARCA4 MLH1 PIK3R1 CDKN1B BAP1

Column: NEUP-42-160-s001.xlsx-Foglio1-Unnamed_10
Genes (22): KLF4 NBN CREBBP KRAS EPHA3 CD58 CTCF ALK SF3B1 DNMT3A POLE NOTCH1 KMT2A DAXX PTCH1 BRCA1 ATM MED12 GNAS ATR BRCA2 MAX

Column: NEUP-42-160-s002.docx-0-Genes_included_in_CORE_targeted_sequencing_assay_and_types_of_alterations_reported
Caption: File S1 Methods of genetic assay, list of genes included and types of alterations reported  Click here for additional data file
Genes (18): APLNR AMER1 ATRX ALK AR ARID1B ASXL1 ARID2 ATR AKT2 ARID1A AXL AKT1 ARAF AURKA ATM APC AKT3

Column: NEUP-42-160-s002.docx-0-Genes_included_in_CORE_targeted_sequencing_assay_and_types_of_alterations_reported_1
Caption: File S1 Methods of genetic assay, list of genes included and types of alterations reported  Click here for additional data file
Genes (18): CD274 CDK12 CCND2 CDK4 CDK2 CBL BAP1 BRAF BRCA2 CCNE1 B2M BRCA1 CDK6 CCND3 BLM CD58 CCND1 BCL2

Column: NEUP-42-160-s002.docx-0-Genes_included_in_CORE_targeted_sequencing_assay_and_types_of_alterations_reported_2
Caption: File S1 Methods of genetic assay, list of genes included and types of alterations reported  Click here for additional data file
Genes (18): CDKN1A EPHA3 CDKN2B ERBB4 CDKN2A CTCF CREBBP CHEK2 CTNNB1 EP300 EGFR DNMT3A ERBB2 CDKN1B DICER1 DAXX ERBB3 CIITA

Column: NEUP-42-160-s002.docx-0-Genes_included_in_CORE_targeted_sequencing_assay_and_types_of_alterations_reported_3
Caption: File S1 Methods of genetic assay, list of genes included and types of alterations reported  Click here for additional data file
Genes (17): H3-3B GNAQ FGFR4 FAS FGF19 GNA11 FGFR1 FBXW7 ERG FGFR3 GATA3 H3-3A ESR1 EZH2 GNAS HGF FGFR2

Column: NEUP-42-160-s002.docx-0-Genes_included_in_CORE_targeted_sequencing_assay_and_types_of_alterations_reported_4
Caption: File S1 Methods of genetic assay, list of genes included and types of alterations reported  Click here for additional data file
Genes (18): IDH1 H3C2 HLA-B H3C3 JAK2 KDR KIT HRAS KLF4 JAK1 HNF1A JUN IDH2 HLA-C JAK3 IGF1R H3C14 HLA-A

Column: NEUP-42-160-s002.docx-0-Genes_included_in_CORE_targeted_sequencing_assay_and_types_of_alterations_reported_5
Caption: File S1 Methods of genetic assay, list of genes included and types of alterations reported  Click here for additional data file
Genes (18): MAP2K2 MAP2K4 MSH2 MDM2 MUTYH MEN1 MLH1 MAX MET MED12 MSH6 MAPK1 MTOR KRAS MAP2K1 MAP3K1 KMT2A MCL1

Column: NEUP-42-160-s002.docx-0-Genes_included_in_CORE_targeted_sequencing_assay_and_types_of_alterations_reported_6
Caption: File S1 Methods of genetic assay, list of genes included and types of alterations reported  Click here for additional data file
Genes (18): MYB PBRM1 NOTCH4 NF2 NPM1 NFE2L2 NF1 NOTCH3 NBN PDGFRA NOTCH2 MYCN PDCD1LG2 NTRK1 NRAS PALB2 NOTCH1 MYC

Column: NEUP-42-160-s002.docx-0-Genes_included_in_CORE_targeted_sequencing_assay_and_types_of_alterations_reported_7
Caption: File S1 Methods of genetic assay, list of genes included and types of alterations reported  Click here for additional data file
Genes (18): RAD50 PTEN PIK3CA RB1 PDGFRB PTPN11 RAC1 PIK3R1 PPP2R1A RET POLE PTCH1 PHF6 PIK3CB PMS2 POLQ RAD21 RAF1

Column: NEUP-42-160-s002.docx-0-Genes_included_in_CORE_targeted_sequencing_assay_and_types_of_alterations_reported_8
Caption: File S1 Methods of genetic assay, list of genes included and types of alterations reported  Click here for additional data file
Genes (18): ROS1 SETBP1 RUNX1 STAG1 SETD2 STAG2 SOCS1 SF3B1 RNF43 SMARCA4 RPL5 SMAD4 SRC STAT3 RHOA SMARCB1 SMO SPOP

Column: NEUP-42-160-s002.docx-0-1
Caption: File S1 Methods of genetic assay, list of genes included and types of alterations reported  Click here for additional data file
Genes (12): STK11 YAP1 VHL WT1 TSC2 U2AF1 TP53 TERT TSC1 SYK STAT5B TGFBR2
